Source: Rummagene, which extracts columns of genes from supplementary tables. Genes are given as human symbols even where the study used another organism, and not in the table's order.

Genes (7): CDK9 CDK5 CDK2 CDK1 CDK13 CDK8 CDK12
Column: rsob-8-180112.nxml--CDK
Caption: sequence features with proteins for which structures bound to CDKs or cyclins are available (**table 1**)  CDK-containing complexes deosited in the Protein Data Bank (PDB)CDK1CDK2CDK4/6CDK5CDK8CDK9CDK12CDK13

Paper: PMC6170502
